Paper: PMC9348589
Source: Rummagene, which extracts columns of genes from supplementary tables. Genes are given as human symbols even where the study used another organism, and not in the table's order.

Column: v1.xml-Table_3-Mutated_Gene
Genes (14): AKT1, BRAF, CDKN2A, CTNNB1, KEAP1, NFE2L2, PIK3CA, PTEN, SF3B1, SMAD4, STK11, TP53, TP63, U2AF1
